Paper: PMC7136394
Source: Rummagene, which extracts columns of genes from supplementary tables. Genes are given as human symbols even where the study used another organism, and not in the table's order.

Column: fbioe-08-00243.nxml--Gene
Caption: COL2A1, COL10A1, ACAN, RunX2, and OC mRNA were synthesized by Microsynth AG (Balgach, Switzerland) (**Table 2**)  Human oligonucleotide primers and probes used for qRT-PCRCOL2A1COL10A1ACANRunX2OCRPLP0
Genes (5): ACAN, BGLAP, COL10A1, COL2A1, RPLP0
